Paper: PMC9933240
Source: Rummagene, which extracts columns of genes from supplementary tables. Genes are given as human symbols even where the study used another organism, and not in the table's order.

Column: ao2c07789.nxml--Unnamed_1
Caption: chloride (CaCl2). The aqueous dispersion of COM was prepared with Na-Alg in various proportions (**Table 1**)  Independent Variables and Responses Observed in CCDaformulation codesF1F2F3F4F5F6F7F8F9
Genes (7): ATP5PF, F2, F3, F5, F7, F8, F9
